Paper: PMC12666992 (part 3 of 3)
Source: Rummagene, which extracts columns of genes from supplementary tables. Genes are given as human symbols even where the study used another organism, and not in the table's order.

Column: GLIA-74-0-s003.xlsx-TABLE_S7-Unnamed_19
Genes (93): AAGAB, AHCTF1, AHR, AP4S1, AREL1, ARHGEF7, ARID4A, ASB7, AUH, BEST1, C2CD2, CACUL1, CCDC7, CDK13, CDK5RAP3, CEBPB, CLDN23, CPED1, DAP3, DCPS, DDX10, DGKE, DHRS4L2, DHX32, DIAPH2, ERO1A, FADS3, FBXO44, FITM2, FYTTD1, GDAP2, GPATCH2, GSAP, IKBIP, JAK1, KIAA1958, LRRK2, MAPK8, MATR3, MINPP1, MMP24OS, MON1A, MSL1, MTG1, MYBPC3, NAA38, NELFCD, NOL9, NOPCHAP1, NPHP3, NSL1, PDE4D, PHETA2, PLCL2, PPIL1, PPP1R15B, PRCC, PRPF19, PSMG2, RAB11A, RAB34, RALBP1, RBAK, REL, SETMAR, SMARCD1, SSBP3, SUPV3L1, TAF3, TKFC, TOR1AIP1, TRAF6, TRIP6, TRIQK, TRMT2B, TSEN2, TXNDC11, UBE2D1, USP15, USP28, USP38, UVRAG, VHL, VNN2, WDR18, YAF2, ZBTB37, ZFX, ZNF207, ZNF253, ZNF512, ZNF580, ZNF862

Column: GLIA-74-0-s003.xlsx-TABLE_S7-Unnamed_20
Genes (41): AP2A1, APAF1, C1orf159, CAPRIN2, CCNJ, CNOT6, ERMP1, FADS1, FIP1L1, GMEB1, GPC1, HIF1AN, HNRNPH2, JMJD1C, KCTD17, LDLR, LGALS1, LONRF3, MFAP3, MIEN1, MKRN1, MON1B, MPV17, MYC, NAB2, NAGK, NINJ2, NSMCE2, PHF6, PPP1R16B, PTTG1IP, RAB35, RCOR3, RETREG3, RETSAT, RRAGA, SRCAP, TFCP2, ZFYVE27, ZNF426, ZNF746

Column: GLIA-74-0-s003.xlsx-TABLE_S7-Unnamed_21
Genes (129): ACAP2, ACSS2, AFMID, ALG13, ANKRD13A, ANXA5, AP3B1, ARIH1, ARPC5, ARRDC4, ARSB, ATF1, AVEN, BLOC1S3, BMI1, BRWD3, C6orf62, CASP3, CASP7, CC2D2B, CCNI, CD226, CD83, CLYBL, COPB1, CTDSPL, CUL5, CYP2R1, DLAT, DNAJC27, DYNLT3, DYRK1A, EDEM1, FBXW4, FNDC10, GABARAPL1, GFM2, GJB2, GOLGA4, GRSF1, GSTZ1, HIP1, HOMER2, HS2ST1, HYCC2, IAH1, INSIG1, IQCB1, IRF2BP1, ITGB3, KIAA1191, KLHL20, KLHL22, LIG4, MAD2L2, MCTS1, MEA1, MED14, MED9, MICOS13, MOCS2, MRPL44, MRS2, NDEL1, NEMF, NIPSNAP2, NSUN3, PAPOLA, PDS5A, PHLPP1, PIGP, POGLUT1, POLR2J3, POLR2L, PPHLN1, PPIL4, PRDM1, PTGES2, PTP4A2, PXDC1, PXK, RASSF8, RBM42, RHOBTB3, RMDN1, RPE, RSAD1, RTRAF, SLC10A7, SLC16A6, SLC25A36, SLC25A43, SLC30A7, SLC7A8, SMAD7, SMARCAD1, SMC6, SNRNP27, SNX3, SORBS1, SOS2, SQOR, SRFBP1, SRSF2, SSR1, STAG2, TAOK3, TMCO1, TMEM14B, TNFAIP8, TSN, UBA2, UBE2B, UBE2K, UBE2L3, UBE3C, UBXN2A, USP3, VPS45, WASHC4, YJU2, YRDC, ZC3H7A, ZDHHC17, ZFP91, ZNF37A, ZNF451, ZNF587, ZNF644

Column: GLIA-74-0-s003.xlsx-TABLE_S7-Unnamed_22
Genes (732): AAMP, AASDHPPT, ABCA2, ABCA5, ABCB8, ABCC3, ABCF3, ABL2, ACO1, ACO2, ACOT7, ACOX1, ACOX3, ACSL5, ACTB, ACTG1, ACTN1, ACVR1B, ADAM15, ADCY9, ADGRA2, ADO, ADORA1, AEBP2, AFG2A, AGPAT5, AIMP2, AK2, AKIRIN1, ALAS1, ALDH1B1, ALDH2, ALG3, AMER1, AMPD3, AMZ1, ANAPC5, ANK1, AP3S2, AP5M1, APEX1, APOO, APRT, AR, ARAP2, ARAP3, ARHGAP31, ARL4A, ASAP1, ATAD2B, ATE1, ATG101, ATIC, ATP2B1, ATP5F1B, ATP5F1D, ATP5ME, ATP5PD, ATP5PO, ATP6V0A2, ATP6V1H, ATR, AVL9, BAALC, BABAM2, BCL3, BHLHE41, BID, BIRC3, BLCAP, BMAL2, BOLA3, BRCA2, BRIX1, BTF3, BTG2, BTG3, BZW2, C11orf58, C1GALT1C1, C1QBP, C1orf54, C5, C5orf15, CA2, CAMSAP2, CARNS1, CBR1, CBX5, CCL1, CCNB1IP1, CCND2, CCT4, CCT6A, CD1A, CD1E, CD274, CDC37, CDC42, CDYL, CECR2, CELF1, CENPN, CEP20, CEP68, CES1, CFLAR, CHCHD10, CHCHD2, CHM, CHST2, CIAO2A, CINP, CLCC1, CLEC4D, CLEC6A, CLIC4, CMAS, CMTM6, COA3, COA7, COBL, COL1A1, COMMD2, COPZ2, COQ9, COX10, COX17, COX20, COX6C, COX7A2L, COX7B, COX8A, COXFA4L3, CPM, CRIM1, CSF2RB, CSGALNACT1, CSPG5, CSTA, CSTF3, CTNNAL1, CTTN, CXCL8, CYB561D2, CYB5R1, CYC1, CYGB, CYLD, CYP1B1, CYP20A1, DCUN1D5, DDRGK1, DDX59, DEK, DGKH, DHX9, DIAPH1, DIP2C, DMAC2L, DMPK, DMWD, DNAJA1, DNAJB2, DNAJC3, DNHD1, DNTTIP2, DOCK3, DPF3, DPP3, DPYSL3, DR1, DYNLT1, DYRK2, EARS2, EBNA1BP2, ECE1, ECHS1, ECI1, ECI2, EDF1, EEF1AKMT3, EGR2, EHD1, EIF1AD, EIF1AX, EIF2S1, EIF3D, EIF3E, EIF3J, EIF3K, EIF4E, ELOVL7, ELP3, EMC1, EMILIN1, ENTPD1, EPRS1, ERCC4, EREG, ETF1, EVC, EXOC5, EXOC8, EXOSC6, EXOSC7, FABP5, FAIM, FAM120A, FAM162A, FANCL, FARSA, FBRSL1, FBXL5, FBXO45, FBXW7, FDX1, FGFR1, FGL2, FHL3, FKBP5, FLT1, FMC1-LUC7L2, FMNL3, FOSL2, FRG1, FTH1, FUT4, FUT7, FXR2, FYRD1, G3BP1, G3BP2, G6PC3, G6PD, GADD45A, GADD45GIP1, GAS2L1, GATB, GBP4, GCFC2, GDPD5, GEN1, GINM1, GLRX3, GLS, GMCL1, GNE, GNPNAT1, GOSR1, GP1BA, GPALPP1, GPD2, GPKOW, GPR137, GPR141, GPR35, GPR68, GRAMD1A, GSN, GSTK1, GSTM4, GTF2A1, GTF2F2, GTF2H3, H3-3A, HBEGF, HBS1L, HCAR2, HCAR3, HCCS, HDDC3, HDGF, HLX, HMBS, HNRNPA3, HNRNPC, HNRNPM, HNRNPU, HOMER1, HS3ST3B1, HSD11B1, HSPA8, HSPA9, HSPBP1, HSPH1, HTATSF1, HTRA2, IARS1, IBTK, IDH3A, IFIH1, IFNAR1, IFRD2, IL17RA, IL1A, IL1R2, IMP4, IMPDH2, INHBA, INPP5K, INTS8, IPO5, IRF4, ISOC2, ITFG1, ITGAM, ITPR1, ITPRIP, JAG1, JAGN1, JAML, KANSL2, KAT7, KBTBD8, KCNN4, KCTD18, KDM6B, KIAA0586, KICS2, KIF5B, KLF8, KLF9, KLHL42, KLHL5, KMO, KPNB1, KYNU, LAMB3, LCMT1, LCMT2, LCORL, LIG3, LIMK1, LONRF1, LRCH1, LRP12, LRRC37A3, LRRC8D, LRRFIP2, LSM2, LSM6, LYRM2, LYRM4, LYRM7, MACC1, MAFF, MAGEF1, MAMDC4, MAPK1, MAPK11, MARCHF3, MAT2A, MCOLN2, MCU, MDH2, MDM2, MEMO1, MESD, METTL1, MFSD12, MICAL2, MICALL1, MIER1, MITF, MLH1, MLYCD, MMAB, MMP1, MPLKIP, MPND, MPV17L2, MREG, MRPL15, MRPL18, MRPL21, MRPL3, MRPL42, MRPL49, MRPL51, MRPL52, MRPL55, MRPS16, MRPS18B, MRPS22, MRPS26, MRPS35, MRPS7, MRTO4, MSANTD3, MSC, MT-ND6, MTAP, MTHFD2, MTR, MTX3, MVK, MYO1B, MYOF, MYORG, N4BP2L1, NAA15, NAA25, NADK2, NAE1, NANOS1, NAP1L1, NBN, NBR1, NCF1, NCF2, NCS1, NDP, NDRG2, NDUFA10, NDUFA12, NDUFA6, NDUFAF4, NDUFAF8, NDUFB4, NDUFB6, NDUFC1, NDUFS1, NDUFS6, NDUFV1, NEK6, NEK9, NEMP1, NEURL2, NFE2L2, NFKB1, NFKB2, NFKBIA, NFKBIB, NFKBIE, NGLY1, NIBAN1, NIBAN2, NMD3, NOC3L, NOP16, NOSIP, NOTCH3, NPR1, NR3C1, NR4A3, NRCAM, NSD1, NSUN2, NUB1, NUDCD1, NUDT12, NUDT22, NUP93, OAZ2, ODC1, ODR4, OTUD4, P2RY2, PAIP2, PANK2, PARK7, PARN, PARP3, PARP6, PARVB, PDHA1, PDSS1, PDSS2, PEA15, PES1, PGAM5, PGM2, PHB2, PHF14, PHLDB1, PHPT1, PIP5K1B, PITPNB, PITPNC1, PITRM1, PJA1, PKM, PLA2G4A, PLAA, PLEK, PLEKHG3, PLGRKT, PLSCR1, PNRC1, POC1B, POLD1, POLR2C, POLR2D, POLR2I, POLR3B, PPA2, PPARGC1B, PPCS, PPID, PPIH, PPP1R11, PPP1R14B, PPP1R15A, PPP1R7, PPP2CA, PPTC7, PRELID1, PRELID3B, PRKAG2, PRKCI, PRMT5, PRP4K, PRPF39, PSMB5, PTCD2, PTPN1, PTPN12, PUS7, PWWP2A, QPCT, R3HDM2, RAB14, RABL3, RAC2, RAP1B, RASGRP1, RASL10A, RBBP6, RBBP9, RBM27, RBM38, RBM39, RCHY1, RCN2, RELB, REPS1, RFTN1, RGCC, RGS16, RGS2, RHBDD1, RHBDF2, RHOQ, RNF144B, ROCK1, RPAP2, RPL4, RPLP2, RPP25L, RPS25, RPS26, RPS27A, RPS28, RPS6, RRP1B, RTN1, RUFY4, RWDD2B, SAMTOR, SCARF1, SCLT1, SDC2, SDHAF1, SEC11C, SERBP1, SERPINE1, SERPINF1, SGPP2, SIX5, SLC1A3, SLC25A12, SLC27A3, SLC28A3, SLC2A6, SLC30A4-AS1, SLC30A9, SLC35D1, SLC35F5, SLC39A14, SLC41A2, SLC7A1, SLC7A11, SLC9A7, SLIRP, SLU7, SMNDC1, SMU1, SNAP23, SNRNP40, SNRPA, SNRPB2, SNX10, SNX17, SOCS3, SOD2, SPHK1, SPR, SPRYD4, SRC, SRD5A1, SRPX2, SRSF5, SRSF6, SRSF9, SSBP1, SSPN, ST3GAL2, ST3GAL4, STEEP1, STIM2, STK17A, STRN3, STUB1, STX11, SUMO2, SUSD6, SYF2, SYNPO2, SZRD1, TAB1, TACO1, TACSTD2, TALDO1, TANK, TAPT1, TARS1, TBC1D23, TBC1D2B, TBC1D9, TCTN3, TERF2IP, TIAL1, TIFAB, TIMM13, TJP1, TLE1, TLN2, TMEM101, TMEM260, TMEM50A, TMEM9B, TMSB10, TNC, TNF, TNFAIP3, TNFAIP6, TNFRSF10A, TNFRSF10D, TNFRSF18, TNFSF13B, TNIP1, TOMM20, TOMM22, TOMM40L, TOMM7, TOMM70, TOR1AIP2, TOR3A, TP53INP2, TRA2B, TRAP1, TRAPPC13, TRIB1, TRIM41, TRNT1, TSC22D1, TSLIG3A, TSPAN3, TTC27, TTC39B, TTC7B, TUBA4A, TUBB4A, TUBB6, TXN, UBE2J2, UBE2Z, UBLCP1, UCK2, UPP1, UQCC1, UQCR10, UQCRB, UQCRC1, URGCP, USO1, USP10, USP14, UXS1, VAMP8, VASH1, VEZT, VIM, VKORC1L1, VMA22, VNN1, VOPP1, VRK2, WDR43, WDR74, WDR89, WRNIP1, XPC, XPO4, YEATS4, YIPF6, YME1L1, YWHAG, ZC3H12A, ZC3H8, ZCCHC8, ZCRB1, ZFP28, ZFY, ZNF101, ZNF12, ZNF146, ZNF320, ZNF366, ZNF397, ZNF432, ZNF529, ZNF584, ZNF586, ZNF597, ZNF621, ZNF622, ZNF697, ZNF844, ZSWIM4, ZXDB

Column: GLIA-74-0-s003.xlsx-TABLE_S7-Unnamed_23
Genes (69): AGA, ANXA7, AP1S1, APH1A, AQP3, ARFGEF2, ARL5A, B3GAT3, BUB3, CD200R1, CD2BP2, CDIPT, CFL1, CNPPD1, COXFA4, CREBL2, CRY1, CYREN, DARS1, DCLRE1C, DNAJC8, EI24, EIF2S3, FBXO11, GALE, GDAP1, H2AC6, HAX1, HEBP1, HLTF, IGF2BP2, JMJD4, KIAA1143, LPCAT3, MIS18BP1, MTRF1, MYL6, NAA16, NEDD8, ORC4, OXLD1, PPM1B, PPP1R3D, PPP3CA, PTBP2, RAB2A, RASA4B, REPIN1, RNF139, SEC11A, SIGLEC5, SLCO4C1, SNRPE, SPTSSA, SRPK1, SSR3, TENT2, TGS1, THAP5, TMED4, TMEM161B, TMEM218, TRIR, UBE2A, VMA12, ZCCHC24, ZNF217, ZNF518A, ZNF780B

Column: GLIA-74-0-s003.xlsx-TABLE_S7-Unnamed_24
Genes (38): ABHD17B, ATP11C, BFAR, CCDC107, CCNT1, CELSR1, CERCAM, COG7, CUL4B, DCP1B, DVL1, ENTREP3, ERI1, LUZP1, MKRN2, MLST8, MYO9A, PRKCA, RGP1, RHBDD3, SAV1, SEPTIN9, SETD1A, SLC7A6OS, SPART, SRA1, STX6, TIPARP, TLR8, TOM1L2, TSC1, TUBGCP4, UBR5, VSIG10, ZNF141, ZNF181, ZNF274, ZNF589

Column: GLIA-74-0-s003.xlsx-TABLE_S7-Unnamed_25
Genes (29): CAMLG, EEFSEC, ELAVL1, EMC3, FEM1B, HAUS1, HPS6, LARP7, LMNA, LRRC59, LRRFIP1, LSM12, MAP3K11, MDGA1, MTMR14, NES, PARG, PIGU, PMPCA, POLH, PQBP1, PSEN1, RPS29, S100A6, SPOCD1, STK17B, TP53I3, VPS4A, ZSCAN5A

Column: GLIA-74-0-s003.xlsx-TABLE_S7-Unnamed_26
Genes (132): ABCA1, ABI1, ADIPOR1, AFF4, AKR1C1, AP1G1, ARHGAP12, ARHGEF40, ARLN, ATF2, ATF5, BCKDK, BCL2, C5orf22, CARD16, CASP8, CC2D1B, CDC34, CEP295, CHURC1, CILK1, CKLF, COQ8B, CREM, CRK, CRKL, CSNK1G3, CTNNB1, CWC15, CWC22, DMXL2, DOCK1, DOCK4, DSE, DZANK1, ENTR1, ERCC2, ESR1, FCER2, FER, FOS, GIT2, GK, GK5, GLA, GNA12, HDAC8, HECA, HMGXB3, IER3, ITGB1, ITPKC, JPT1, KCNIP2, KIAA0232, KLHL17, LPIN1, MANBA, MAPK14, MBD1, MED16, MGAT4B, MGAT5, MTERF1, MYO18A, NAMPT, NDN, NME3, NUDT14, OPLAH, OXSR1, P2RX4, P4HA1, PANX1, PCNX1, PDCD6, PDCL, PDE7A, PDK1, PEX1, PGK1, PHF20L1, PHTF2, PIK3AP1, PIP4P1, PJA2, PLPP6, POLD3, PRPF40B, PRPSAP2, PRRC1, PSENEN, PSKH1, PTCD3, RAB31, RAF1, RALGAPB, RARA, RC3H2, RCE1, RFNG, RP2, RUFY1, SBF2, SCAF8, SIPA1L1, SLC19A2, SLC25A44, SLC2A3, SLC35B4, SLC4A1AP, SMG6, SNW1, SOAT1, SSH1, SYNJ1, THAP8, TLR6, TSC22D4, TTC21A, USE1, USP6NL, VDR, VENTX, VPS13D, ZBTB7B, ZNF514, ZNF613, ZNF624, ZNF641, ZNF789, ZNF845

Column: GLIA-74-0-s003.xlsx-TABLE_S7-Unnamed_27
Genes (232): ABAT, ABHD12, ABHD5, ADAM28, ADCY3, ADGRL1, ALKBH5, ANKRD50, ANKRD6, ANXA4, APBA1, APOL4, APPL2, ASAH1, ASB1, ASRGL1, ATP6V0D1, ATP6V0D2, AZI2, AZIN1, BPHL, BRD10, C3orf62, CAB39, CAMKK1, CCDC125, CCDC82, CCNG2, CCNT2, CD22, CD302, CD59, CD9, CDCA7L, CENPC, CHST13, CLIP4, CNST, CORO1C, CPNE3, CPPED1, CTNNBIP1, DAB2, DENND5B, DGKQ, DHRS3, DHTKD1, DISP1, DOCK11, DPEP2, DTX1, DYM, EEPD1, EFCAB14, ENDOV, EPS15, ESYT1, F11R, FAM20C, FBXO33, FCHO2, FLNB, FNIP2, GALK2, GAS2L3, GCHFR, GID4, GIGYF2, GIMAP4, GMPPA, GNG12, GPR137B, GPX1, GRB10, HAUS6, HAVCR2, HDHD3, HOMER3, HPS4, HS3ST2, HSD17B11, IBA57, ID2, IDH1, IPO13, JARID2, JPH4, KANSL1L, KCNAB2, KCNJ5, KCNQ1, KDSR, KIAA0930, KLF4, LATS2, LSP1, LTA4H, LYL1, MAP2K2, MAPKAP1, MARCHF5, MED6, MEGF9, MFGE8, MFNG, MFSD1, MGAT1, MICAL1, MIIP, MIPEP, MLKL, MMD, MNMIP1, MPST, MRPL43, MTA3, MTIF3, MTM1, MTMR10, MXI1, NAGLU, NARF, NHSL2, NR1D2, NTAN1, NUPR1, OPRL1, ORAI3, P2RX1, PDK3, PDK4, PEAK3, PER3, PEX14, PFKFB3, PHACTR1, PHTF1, PIGA, PINK1, PITHD1, PLA2G15, PLEKHA2, PLIN2, PLXDC2, PRAM1, PRDM4, PROSER1, PRR13, PTEN, QKI, RAB11FIP1, RAB32, RAC1, RANBP9, RAP2B, RASA2, RASSF3, RB1, RGS19, RMDN3, RMND5A, RNF130, RNF166, RNPEPL1, RPS6KA2, RPS6KA5, RTL5, SAP30L, SCARB1, SCCPDH, SETDB2, SH3PXD2A, SIAH2, SIMC1, SLC12A6, SLC12A7, SLC15A3, SLC17A5, SLC18B1, SLC19A1, SLC25A24, SLC26A11, SLC66A2, SLC6A16, SLC75A1, SMS, SNX18, SOCS6, SOS1, SOX13, STARD9, STX2, SYK, TACC1, TADA2B, TAOK1, TBC1D10C, TBC1D16, TBC1D2, TCAIM, TESK2, TGFBR1, TLR7, TM2D2, TM2D3, TMEM170B, TMEM45B, TP53INP1, TPP2, TRIM44, TRIOBP, TULP4, UBXN2B, UBXN4, UCK1, USF2, VAMP4, VAT1, VAV2, WASHC5, YPEL5, ZBED3, ZBTB7A, ZFYVE19, ZMYND11, ZNF124, ZNF555, ZNF703, ZNF74, ZNF786, ZNF821, ZYG11B

Column: GLIA-74-0-s003.xlsx-TABLE_S7-Unnamed_28
Genes (80): AGBL5, AIFM3, AMFR, ARID3B, ARL17A, BAZ2B, CASP8AP2, CCNDBP1, CHMP2B, CSGALNACT2, DEPDC5, DSC2, ERBIN, EXOC1, FAM13B, FOXO3, GPATCH1, GPR108, GSDME, GTF3C5, HEATR6, HOMEZ, HPS1, INPP5F, ITM2C, KCTD7, LIN54, LINS1, LMTK1, LONP2, LY96, MARCHF6, MIB2, MIOS, NFS1, NKIRAS2, NOP10, NSF, PARP12, PIK3C2A, PLA2G7, PMPCB, RAPGEF1, RAPSN, RB1CC1, RRAGC, SIRT3, SLC16A13, SLC23A2, SLC49A4, SMG1, SNCA, SNTA1, SPECC1L, SPIN1, STAT5B, STK40, TAF1B, TAF5, TAF6, TMEM181, TMTC1, TMTC2, TOP6BL, TREML1, TRIM38, TSLIG2, TSPAN31, USP24, USP32, VPS50, WWC3, ZDHHC7, ZKSCAN8, ZNF25, ZNF557, ZNF559, ZNF581, ZNF836, ZNF84

Column: GLIA-74-0-s003.xlsx-TABLE_S7-Unnamed_29
Genes (36): BAP1, BASP1, BTRC, CCDC71L, CHST11, CLN5, ERCC6L2, ERH, GSK3B, HDIP1, IREB2, MBTD1, METTL9, MON2, MPC2, MRPL39, N4BP2L2, NME6, OSTM1, PDCD10, PPP2R1B, PSMD8, RABEP2, RASAL1, RICTOR, SAT1, SELENOH, SELENOT, SUB1, SUCLG1, TMEM242, TPM3, UBA3, VPS37A, ZDHHC20, ZNF83

Column: GLIA-74-0-s003.xlsx-TABLE_S7-Unnamed_30
Genes (181): ABHD14B, ACOT8, ADAMTS10, AKAP9, ANKZF1, APBA3, APOBEC3G, ARHGAP1, ARMH3, ASCC2, ATP10A, ATP13A1, ATP5IF1, BAK1, BICDL1, BORCS8, BRF1, BTBD19, BTBD9, BUD23, C1orf198, CACNA2D4, CAMK4, CAPN15, CARMIL3, CD33, CD48, CDC14A, CEP192, CHD1, CHPF, CIAO2B, CIB1, CIRBP, CLEC5A, CMKLR1, CNOT10, CNOT9, COMMD1, CPAMD8, CPSF4, CPSF7, CRY2, CUL7, CXCL1, CXCL10, CXCL16, CXCL3, CXCL5, D2HGDH, DHFR, DOT1L, DPH1, ECHDC2, EEF2K, EHBP1L1, ELOA, EME2, ENTPD4, ERLEC1, ESYT2, FAR2, FBXO41, FLVCR2, GADD45G, GALNS, GEMIN4, HAPLN3, HEATR3, HFE, HLA-F, HSF1, ICAM1, IFITM1, IFITM3, IKZF3, IL10RA, IL32, KRIT1, L3MBTL1, LAPTM4B, LENG1, LILRB1, LILRB4, LIMD2, LIMK2, MAPKBP1, MCM10, MCM3AP, MICAL3, MMP9, MT1E, MT1M, MTERF4, MTF1, NADK, NFX1, NKD1, NLRC5, NOP9, OASL, OGFR, PABIR2, PDCD4, PDE4A, PDLIM7, PHF10, PIGO, PLA2G4C, PLD2, PLK3, PMM2, POFUT1, PPIE, PPM1F, PPM1H, PRKCE, PRPF3, PSMD4, PSTPIP2, QSOX1, RAB11B, RANBP10, RARG, RASSF4, RBCK1, REC8, RECQL5, RFWD3, RIPOR2, RNF181, RPRD1B, RSKR, RTF1, RTF2, SAMD3, SCRN3, SECISBP2, SEMA4A, SETDB1, SFI1, SFSWAP, SLC38A10, SLC39A13, SLC39A8, SMARCB1, SMG9, SNAPC4, SPG7, SPRED2, SRGN, STARD8, STEAP3, STRADA, SUPT6H, SYNGAP1, TAF4, TMEM201, TMEM67, TNS3, TP53I13, TRAF3IP2, TRANK1, TRIM28, TTN, UBE2C, UNK, UNKL, USP11, USP18, VPS11, VPS9D1, WBP11, XPO5, ZBTB35, ZC3H7B, ZMIZ2, ZNF276, ZNF347, ZNF444, ZSCAN18

Column: GLIA-74-0-s003.xlsx-TABLE_S7-Unnamed_31
Genes (126): A2M, ABHD18, ACSM5, ADORA2B, AP3M1, AP5B1, APPBP2, ARB2A, ARMC1, ATM, BPNT1, C2CD5, C8orf82, CCDC146, CCDC171, CCP110, CDV3, CEP104, CHPT1, CLEC19A, CPD, CTSS, CYP27A1, DAG1, DDB1, DDX3X, DGCR6L, DYNC1LI2, EHHADH, EMB, EPC2, ERCC6, EXD2, FAM91A1, FBXL4, FBXW2, FRAT2, GBE1, GNB5, GNS, GPAT4, GPR153, GXYLT1, HADHA, HDAC4, HPS3, HSP90AA1, HSPA5, IGBP1, IQSEC2, IRF8, LAMTOR1, LPGAT1, LRP3, LYPD1, LYZ, METTL13, MRC2, MROH7, MTSS2, NAPG, NAXD, NBAS, NENF, NLN, NTPCR, PCNX4, PCYOX1, PDHB, PDXDC1, PELI2, PEX16, PLEKHG4, POLR2M, POT1, RAB5A, RAD51C, RBM23, RBM41, RNF114, RNF149, RNF2, RNF215, RTN3, SAYSD1, SCYL2, SEPSECS, SFT2D1, SH3BP4, SHLD2, SLC35B1, SLC43A3, SLC45A4, SLC48A1, SMIM7, SNX16, SOCS4, SULT1A1, TAB3, TAMM41, TARDBP, TBC1D7, TFRC, TGOLN2, TIMP3, TM6SF1, TMA16, TMEM144, TMEM230, TMLHE, TOP1MT, TRIB3, TSC22D2, TYSND1, USP47, UTP6, WBP4, XPOT, YAE1, YTHDF2, ZBTB44, ZDHHC6, ZFAND6, ZNF212, ZNF317, ZNHIT1

Column: GLIA-74-0-s003.xlsx-TABLE_S7-Unnamed_32
Genes (47): ARF4, CDC26, CNIH1, CYP2S1, DDX5, DNAJA2, DNTTIP1, E2F3, ENO1, FLYWCH2, GPBP1, GRK3, HK2, IL7R, INTS3, KHDRBS1, KIAA0040, LRRC8B, M6PR, MINDY3, MPPE1, MRPS10, NFKBID, PBDC1, PLEKHM3, POLR2G, PPARD, PPIF, PSMD6, PTPN2, RABGGTB, RBM18, RLIM, RMP64, RPIA, SESN2, SLC25A13, SLC35E1, SLC43A2, SNRPD3, TCEAL8, TNIP3, TUT7, TXNDC12, WTAP, ZNF175, ZNF41

Column: GLIA-74-0-s003.xlsx-TABLE_S7-Unnamed_33
Genes (63): ACADS, AKT1, AP1M1, ARFIP2, ATXN1L, C2CD3, CALHM2, CBFA2T3, CCNL2, CDKN1B, CLEC11A, CLN6, COPB2, DDOST, DDX41, DHX16, DNAJC5, GIPC1, HDGFL2, HDLBP, HERC2, HM13, HNRNPF, HNRNPUL1, JADE2, KMT5A, LRRK1, LYNX1, MAP2K7, MEGF8, MLEC, MOGS, NIT1, NLRC4, NPIPB3, NR1H2, NSD3, PARP8, PATL1, PGPEP1, PLIN3, POLD4, PPIB, PPP1R9B, PSMC4, RBM33, RIC8A, SERTAD3, SFXN5, SH2D3C, SHPRH, SP1, SPAG9, STT3A, SUGP1, TRAF7, TTLL5, TUBB2A, TXLNA, VRK3, WDR19, WWP2, ZNF772

Column: GLIA-74-0-s003.xlsx-TABLE_S7-Unnamed_34
Genes (96): ABHD17C, ACAD9, ANKRD36B, ARIH2, ASH1L, ATG13, BCAT2, BLTP3B, BRD7, C19orf12, CBFA2T2, CCDC117, CCDC186, CCDC66, CDC16, CDC42EP1, CEP350, CLMN, COG2, COG6, CSNK1G2, DCAF4, DENND6A, DOLK, EFTUD2, FAM3A, GATC, GPSM1, GTPBP10, HACL1, HAT1, HINFP, IMPA2, ING5, INTS13, INTS15, ISCA1, IWS1, KCNC3, KCTD3, KDM1B, MFSD8, MIA2, MKKS, MLH3, MSANTD4, NCOA1, NECAP2, NIP7, NLK, NRDE2, NT5DC1, NUBP2, NUP188, ORMDL1, PABIR1, PEF1, PIGV, PLEKHA1, PMF1, POMT1, PPP6R3, PWP1, RDH13, RELL2, REX1BD, RNF20, RUNX3, SHC1, SHISA5, SLC25A38, SMCO4, SSNA1, STRAP, TEX261, THOC6, THTPA, TMOD3, TOPORS, TRAPPC10, TRIM25, TRIM36, TRIP4, TSEN34, TSSC4, URB2, UTP11, VPS13A, VPS4B, VPS72, ZCCHC9, ZNF264, ZNF358, ZNF506, ZNF689, ZNF852

Column: GLIA-74-0-s003.xlsx-TABLE_S9A-TABLE_S9A_Master_Regulator_Analysis_-_ACM_HCT_TNF-a
Genes (129): AHRR, AIRE, ATF3, BATF, BATF2, CBX2, CEBPE, CENPA, DLX3, E2F1, E2F2, E2F7, E2F8, EHF, EOMES, EPAS1, ESR1, ETV3L, ETV7, FBXL19, FOSL1, FOXC1, FOXD2, FOXM1, FOXO4, GFI1, GLI1, GLIS2, GLIS3, HDX, HES4, HEYL, HIC1, HIVEP2, HOXA1, HSF4, IRF1, IRF8, KCNIP3, KLF5, KLF9, LEF1, LHX2, MAFA, MESP1, MSC, MXD3, MYBL1, MYBL2, NACC2, NFE2, NFIL3, NHLH1, NPAS1, NR1D1, NR4A3, NRL, OLIG1, OVOL1, PAX8, PBX2, PBX4, PEG3, PHF19, POU3F1, PRDM8, RARA, RARG, RFX8, SCX, SHOX2, SIX5, SKOR1, SNAI1, SNAI3, SOX8, SP110, STAT1, STAT4, TBX21, TBX3, TEAD4, TEF, TFAP2A, THAP10, TIGD2, TP63, TP73, TSHZ3, ZBED6, ZBTB12, ZBTB42, ZBTB7C, ZFP1, ZFP92, ZFPM1, ZGPAT, ZNF112, ZNF155, ZNF205, ZNF222, ZNF248, ZNF251, ZNF256, ZNF296, ZNF319, ZNF324B, ZNF367, ZNF391, ZNF416, ZNF436, ZNF502, ZNF521, ZNF57, ZNF582, ZNF597, ZNF628, ZNF668, ZNF683, ZNF69, ZNF697, ZNF775, ZNF777, ZNF784, ZNF790, ZNF792, ZNF804A, ZNF831, ZXDB

Column: GLIA-74-0-s003.xlsx-TABLE_S9A-Unnamed_1
Genes (130): AHRR, AIRE, ATF3, BATF, BATF2, CBX2, CEBPE, CENPA, DLX3, E2F1, E2F2, E2F7, E2F8, EHF, EOMES, EPAS1, ESR1, ETV3L, ETV7, FBXL19, FOSL1, FOXC1, FOXD2, FOXM1, FOXO4, GFI1, GLI1, GLIS2, GLIS3, HDX, HES4, HEYL, HIC1, HIVEP2, HOXA1, HSF4, IRF1, IRF8, KCNIP3, KLF5, KLF9, LEF1, LHX2, MAFA, MEF2B, MESP1, MSC, MXD3, MYBL1, MYBL2, NACC2, NFE2, NFIL3, NHLH1, NPAS1, NR1D1, NR4A3, NRL, OLIG1, OVOL1, PAX8, PBX2, PBX4, PEG3, PHF19, POU3F1, PRDM8, RARA, RARG, RFX8, SCX, SHOX2, SIX5, SKOR1, SNAI1, SNAI3, SOX8, SP110, STAT1, STAT4, TBX21, TBX3, TEAD4, TEF, TFAP2A, THAP10, TIGD2, TP63, TP73, TSHZ3, ZBED6, ZBTB12, ZBTB42, ZBTB7C, ZFP1, ZFP92, ZFPM1, ZGPAT, ZNF112, ZNF155, ZNF205, ZNF222, ZNF248, ZNF251, ZNF256, ZNF296, ZNF319, ZNF324B, ZNF367, ZNF391, ZNF416, ZNF436, ZNF502, ZNF521, ZNF57, ZNF582, ZNF597, ZNF628, ZNF668, ZNF683, ZNF69, ZNF697, ZNF775, ZNF777, ZNF784, ZNF790, ZNF792, ZNF804A, ZNF831, ZXDB

Column: GLIA-74-0-s003.xlsx-TABLE_S9B-TABLE_S9B_Master_Regulator_Analysis_-_ACM_SCZ_N_S; GLIA-74-0-s003.xlsx-TABLE_S9B-Unnamed_1
Genes (52): ATF3, BATF, BATF2, CBX2, CENPA, DLX3, E2F7, E2F8, EHF, EOMES, ETV3L, ETV7, FOSL1, GLI1, GLIS2, HIC1, HOXA1, IRF8, MAFA, MESP1, MSC, MXD3, MYBL1, NFIL3, NHLH1, NR4A3, NRL, OLIG1, OVOL1, PAX8, PEG3, PRDM8, SHOX2, SIX5, SKOR1, SNAI3, SOX8, TBX21, TBX3, TP73, ZBTB7C, ZGPAT, ZNF248, ZNF311, ZNF367, ZNF582, ZNF597, ZNF668, ZNF69, ZNF790, ZNF804A, ZNF831

Column: GLIA-74-0-s003.xlsx-TABLE_S9C-TABLE_S9C_Master_Regulator_Analysis_-_ACM_SCZ_TNF-a
Genes (155): AHRR, AIRE, AR, ASCL2, ATF3, BATF, BATF2, BHLHE41, CBX2, CCDC17, CEBPE, CENPA, DLX3, E2F1, E2F2, E2F7, E2F8, EHF, EOMES, EPAS1, ESR1, ETV3L, ETV7, FOSB, FOSL1, FOXC1, FOXD2, FOXM1, FOXO4, GFI1, GLI1, GLIS2, GLIS3, GMEB2, HDX, HES4, HEYL, HHEX, HIC1, HIVEP2, HOXA1, HSF4, IRF8, KCNIP3, KLF4, KLF5, KLF9, LEF1, LHX2, MAFA, MAFK, MEF2C, MESP1, MSC, MXD3, MYBL1, MYBL2, MYRF, NACC2, NFATC2, NFE2, NFIL3, NHLH1, NPAS1, NR1D1, NR3C2, NR4A3, NRL, OLIG1, OVOL1, PAX8, PBX2, PBX4, PCGF2, PEG3, PHF19, POU3F1, PRDM8, RAG1, RARA, RARG, RFX8, SCX, SHOX2, SIX5, SKOR1, SNAI1, SNAI3, SOX4, SOX8, STAT4, TBX21, TBX3, TCF20, TEAD4, TEF, TFAP2A, THAP10, TIGD2, TP73, TSHZ3, ZBED6, ZBTB12, ZBTB42, ZBTB7C, ZBTB9, ZFHX2, ZFP1, ZFP28, ZFP69B, ZFP92, ZFPM1, ZFY, ZGPAT, ZNF112, ZNF132, ZNF155, ZNF205, ZNF222, ZNF229, ZNF248, ZNF251, ZNF256, ZNF296, ZNF300, ZNF311, ZNF319, ZNF324B, ZNF367, ZNF391, ZNF416, ZNF436, ZNF462, ZNF502, ZNF521, ZNF57, ZNF572, ZNF582, ZNF597, ZNF628, ZNF653, ZNF668, ZNF683, ZNF69, ZNF697, ZNF775, ZNF777, ZNF784, ZNF790, ZNF792, ZNF804A, ZNF831, ZNF837, ZNF865, ZXDB

Column: GLIA-74-0-s003.xlsx-TABLE_S9C-Unnamed_1
Genes (156): AHRR, AIRE, AR, ASCL2, ATF3, BATF, BATF2, BHLHE41, CBX2, CCDC17, CEBPE, CENPA, DLX3, E2F1, E2F2, E2F7, E2F8, EHF, EOMES, EPAS1, ESR1, ETV3L, ETV7, FOSB, FOSL1, FOXC1, FOXD2, FOXM1, FOXO4, GFI1, GLI1, GLIS2, GLIS3, GMEB2, HDX, HES4, HEYL, HHEX, HIC1, HIVEP2, HOXA1, HSF4, IRF8, KCNIP3, KLF4, KLF5, KLF9, LEF1, LHX2, MAFA, MAFK, MEF2B, MEF2C, MESP1, MSC, MXD3, MYBL1, MYBL2, MYRF, NACC2, NFATC2, NFE2, NFIL3, NHLH1, NPAS1, NR1D1, NR3C2, NR4A3, NRL, OLIG1, OVOL1, PAX8, PBX2, PBX4, PCGF2, PEG3, PHF19, POU3F1, PRDM8, RAG1, RARA, RARG, RFX8, SCX, SHOX2, SIX5, SKOR1, SNAI1, SNAI3, SOX4, SOX8, STAT4, TBX21, TBX3, TCF20, TEAD4, TEF, TFAP2A, THAP10, TIGD2, TP73, TSHZ3, ZBED6, ZBTB12, ZBTB42, ZBTB7C, ZBTB9, ZFHX2, ZFP1, ZFP28, ZFP69B, ZFP92, ZFPM1, ZFY, ZGPAT, ZNF112, ZNF132, ZNF155, ZNF205, ZNF222, ZNF229, ZNF248, ZNF251, ZNF256, ZNF296, ZNF300, ZNF311, ZNF319, ZNF324B, ZNF367, ZNF391, ZNF416, ZNF436, ZNF462, ZNF502, ZNF521, ZNF57, ZNF572, ZNF582, ZNF597, ZNF628, ZNF653, ZNF668, ZNF683, ZNF69, ZNF697, ZNF775, ZNF777, ZNF784, ZNF790, ZNF792, ZNF804A, ZNF831, ZNF837, ZNF865, ZXDB
